Paper: PMC4577729
Gene lists read by software from the paper's tables and supplementary files (Rummagene). Names were converted to human gene symbols, whatever the organism studied; row order is not kept.

Column: mmc1.docx-0-MKK1
Caption: Supplementary dataSupplementary Tables S1–S3
Genes (66): MAPK3, BRSK2, RPS6KA3, MARK3, DYRK1A, PAK4, MKNK1, BTK, PLK1, PKD1, MAPK8, CHEK2, MARK4, HIPK3, RPS6KA1, PDK1, PIM3, GCK, MAP3K1, SGK1, CAMK1, TTK, MINK1, INSR, STK11, CSK, MAPK15, PAK2, PIM2, STK3, SRPK1, MKNK2, PKN2, RPS6KB1, DYRK3, CHEK1, RIPK2, INSRR, HIPK1, HIPK2, MAPK10, MAP3K11, YES1, STK26, NUAK1, PAK6, PHKA2, PIM1, BRSK1, MARK2, TBK1, SYK, MAPK1, MAPKAPK3, PAK5, DYRK2, RPS6KA5, MAP3K9, MAPK9, NEK6, MAPKAPK5, MARK1, ERBB4, IRAK4, JAK2, MELK

Column: mmc1.docx-1-Unnamed_0
Caption: Supplementary dataSupplementary Tables S1–S3
Genes (69): MELK, MAPK1, HIPK1, PLK1, PAK2, PKN2, DYRK1A, TTK, ERBB4, PHKA2, PIM1, CLK2, MAPK8, PAK4, RPS6KA5, NEK6, STK11, IRAK4, MAPK3, PDK1, GCK, MAPKAPK3, MAP3K1, MAPK15, MAP2K1, DAPK1, HIPK2, RIPK2, MAPK10, RPS6KB1, PAK6, STK3, MAP3K11, MARK2, NUAK1, HIPK3, MKNK1, YES1, PIM3, MAP3K9, BRSK2, MAPK9, SRPK1, MINK1, RPS6KA3, TBK1, CHEK1, JAK2, INSRR, DYRK3, CHEK2, RPS6KA1, CSK, MARK4, MAPKAPK5, SYK, PKD1, BTK, BRSK1, SGK1, MARK3, CAMK1, PIM2, DYRK2, INSR, STK26, MKNK2, PAK5, MARK1
